Gene lists read by software from the paper's tables and supplementary files (Rummagene). Names were converted to human gene symbols, whatever the organism studied; row order is not kept.

Genes (8): ACKR2 C4A C5 C6 C7 CENPX MAB21L3 UBA7
Column: pharmaceutics-15-02564.nxml--Formulation
Caption: and density were conducted following heating cycles, the results of which are described in **Table 10**  Results of induction period, pH ± standard deviation (n = 3), and density ± standard deviation (n = 3) of microemulsions after thermal stressB4C4C5C6C7D5D6D7D8D9D10D11

Paper: PMC10674340
